Paper: PMC13784083
Gene lists read by software from the paper's tables and supplementary files (Rummagene). Names were converted to human gene symbols, whatever the organism studied; row order is not kept.

Column: 12859_2026_6588_MOESM1_ESM.docx-1-Gene
Genes (53): ABHD17C, ABTB2, ACTBL2, ADAMTS18, ADGRF4, ANKIB1, ANXA2R, AQP4, AREG, CCL1, CCL20, CCL4, CCL5, CCL7, CCL8, CD38, CRLF1, CSGALNACT1, CYB5A, CYP51A1, DLX5, FCAMR, FKBP4, GJB3, HRCT1, ICAM1, ICOSLG, IL36G, ITGA5, JARID2, LAMP2, MEFV, MRGPRX3, NKX3-2, NOD2, NXPH3, PHYHD1, PI15, PLAT, PMAIP1, PYCR1, RND1, RORC, SMIM5, SOX7, ST3GAL4, TENT5B, TFPI, TFPI2, THBD, TMEM51, TRAF3IP3, ZNF311
